Paper: PMC3082546
Source: Rummagene, which extracts columns of genes from supplementary tables. Genes are given as human symbols even where the study used another organism, and not in the table's order.

Column: pone.0019137.s003.xls-Sheet1-Table_S1_The_potential_target_genes_of_miR-155_predicted_by_at_least_three_algorithms
Caption: **Table S1**  The potential target genes of miR-155 predicted by at least three algorithms. (XLS)  Click here for additional data file
Genes (47): AKAP10, PCDH9, MEIS1, FGF7, CELF2, TP53INP1, CARHSP1, UBQLN1, ARL5B, AICDA, USP48, CSF1R, CEBPB, FBXO33, ZIC3, UPP2, SGK3, RNF123, DNAJB7, KCNN3, COL7A1, CDC73, HIVEP2, MAP3K14, SYPL1, KDM3A, BACH1, SCG2, LRP1B, SEMA5A, SPI1, TLE4, CTLA4, SOCS1, FAM135A, SMARCA4, PSIP1, RCN2, CDC37, GOLPH3L, MAP3K10, SDCBP, ZNF236, IKBKE, HBP1, FBXO11, ZFP69
